Paper: PMC11368688 (part 11 of 34)
Source: Rummagene, which extracts columns of genes from supplementary tables. Genes are given as human symbols even where the study used another organism, and not in the table's order.

Column: mmc3.xlsx-RPE_biological_process-Unnamed_720
Genes (45): ACTN4 ADAM10 ANXA3 APRT BAX CAMK2A CAPG CBX3 CD151 CD9 CEBPB CPT1A CREB1 CRKL EGFR ERBIN ERLIN2 EXOSC2 FASN FKBP4 GAP43 HNRNPUL1 JAM3 KDSR KRT18 LAMC1 LIMS1 LTBP3 MAN2A1 NAPRT PGK1 PHC2 PPP1R9A PRPF31 RALA RPA1 SHANK2 SMCHD1 SNX25 SYP TPRN UFC1 WFS1 XRCC6 XRN2

Column: mmc3.xlsx-RPE_biological_process-Unnamed_721
Genes (45): AGL ALCAM ATP2B3 CAB39 CDH3 CREB1 CST3 CTSC DSG2 ERBIN FOXK1 FUCA2 GLUD1 GPX1 GTF3C2 HIP1 HSPA2 LSM14A MSI1 MTA2 MYO1D MYRIP NUP62 PCNA PKP4 POLR1C PPIG PTK2B PTPRK RHBDD1 RPL6 SERPINF1 SF1 SLC12A7 SLC25A12 SMPD4 SOSTDC1 SPATA20 SRI THRAP3 TRIM28 TSC22D4 WDR1 XRCC5 YARS1

Column: mmc3.xlsx-RPE_biological_process-Unnamed_722
Genes (44): AGRN CRK CYRIB EIF4H FASTKD4 GATAD2A GLRX3 GPC1 GPI GPS1 GRPEL1 HNRNPA2B1 HNRNPLL INSR ITGA3 LAMB2 LIN7A LYZ MAP2K4 MATN2 NAT10 NCSTN PALS1 PDCD4 PPME1 PPP1R9B PPP2R1A PRKCD PRPF19 PRPS1 QPCTL RBM10 RBM39 RHBDD1 RPL31 SCAI SPCS2 SPCS3 STX8 TCOF1 TM9SF4 XRCC5 YWHAG ZFYVE16

Column: mmc3.xlsx-RPE_biological_process-Unnamed_723
Genes (44): AARS1 ABCB6 ADSS1 AFDN ANGPTL4 CAB39 CAPN2 CCT5 COL4A2 DAB2IP DCLK1 DCN DNM1L DYNLL1 EHD1 EPB41L1 FN1 FUS GPM6A GPX1 HDAC2 HNRNPH3 IDH1 LCMT1 PEBP1 PPCS PPP5C PRKCB PRNP RAB33B RBM4 RFC4 RPL30 RRBP1 S100A9 SLC4A4 SRSF3 STXBP2 TGFB1I1 TUBB4A TWF2 WDR33 YBX3 YWHAE

Column: mmc3.xlsx-RPE_biological_process-Unnamed_724
Genes (45): ABR ANK3 ASPH B4GALT7 CCAR1 CEBPB CFL1 CKAP5 CLTC CSNK1G2 CSTF2 CTNND2 CUL3 DDX3X FLG FLRT3 HNRNPA3 IGF2BP3 INPP5K KRT8 LGALS3 LONP1 MFRP MTA1 NUP133 NUP35 PDGFRB PKP2 PRDX2 RABGGTA RFC5 RTN4 SART3 SERPINA3 SIN3A SLC2A13 SMARCA4 SRSF4 SRSF7 SULF1 UAP1L1 VDAC1 WARS1 XRCC5 YWHAE

Column: mmc3.xlsx-RPE_biological_process-Unnamed_725
Genes (45): AGA ALCAM ATP2B1 CLCN2 CREB1 CUL3 DCN DSC2 EPB41L2 ERO1A FASTKD4 FKBP1A GAPDH GBA2 GNL3 IMPA1 ITGA3 IWS1 KRT14 KRT16 LHPP LOXL1 MGP MTAP NFS1 NIPBL NME1-NME2 NUP210 PI4KA RAC3 RNH1 RPL13 SDCBP SEH1L SF3A3 SFRP5 SH3GLB1 SHMT2 SLC2A1 SRP54 SRRM1 TNFRSF14 TOP1 TOR1AIP1 UBE2K

Column: mmc3.xlsx-RPE_biological_process-Unnamed_726
Genes (47): AASS AK1 AP2A2 BUB3 CAMK2B CPT1A CRISPLD1 CSTA DCAF1 DDB1 DDX3X GBE1 GLUL GPD1L HNRNPH1 HSP90AA1 ISCA2 KRAS MTOR NFIC NUP107 NXF1 OGDHL OXCT1 PDLIM5 PGAM5 PICALM POGLUT1 PPP5C PRKCB PRPF6 PSMA6 PSMD3 PTGFRN PTPRA QDPR RCN1 SERPINF1 SNU13 SRSF1 TARS1 THBS1 TRA2B TUBB UQCRQ USP5 YWHAG

Column: mmc3.xlsx-RPE_biological_process-Unnamed_727
Genes (47): ACTL6A ADAM10 ADPRS AP1G1 ATP6V0A1 CASP14 CAV1 CDC50A CDK5RAP3 CEBPB DAB2IP DCN EEF2 FKBP1A GJA1 GSTM3 HSD17B2 HTRA1 IGFBP7 INPP5K KIF2A LTBP3 MAN2A1 NIPBL PCNA PICALM PRPF4 PSMD3 PTBP1 RAB35 RFC2 RIDA SERPINB9 SF3B1 SLC25A12 SLC35B2 SMC3 SNX12 SRPRA SRSF5 TBL2 TCIRG1 TIMP3 TMED2 VAPB YWHAZ ZC3H11A

Column: mmc3.xlsx-RPE_biological_process-Unnamed_728
Genes (47): ADD1 AGRN AP2B1 C2CD5 CAD CAP2 CNP CPSF6 DAG1 DHX15 ELAVL1 FOLR1 GJA1 GOLGA2 H1-5 HLA-A HMGCL HNRNPU ILF2 ITGB4 KDM1A KRAS MAPRE3 MMP14 PDS5A PFKP PLXNA1 POLDIP3 PPA1 PRDX1 PRPF8 PYGM RAB33A RAP1GDS1 RPTOR SCRIB SDCBP SEMA4B SRI SRPRB STT3B TARS2 TKT UBE2K USP14 VAMP3 YWHAG

Column: mmc3.xlsx-RPE_biological_process-Unnamed_729
Genes (46): AARS1 ABI2 AP1G1 ASPSCR1 CDC50A CHD4 CTR9 DCLK2 DSP DYNC1LI2 EIF2B1 ERGIC1 EXOSC6 FIP1L1 GLDC GLG1 GLUL HNRNPR HNRNPU IGFBP5 ILK KRT17 MAPK3 NUP153 PACSIN1 PGK1 PHC2 PIK3C2A PLOD1 PLXNB3 PPL PPT1 PREP PSMA6 PTK7 RAB10 RANBP2 RFC2 SAR1B SEC22B TGFB1I1 THBS1 TMED9 TMPO TRIOBP VDAC1

Column: mmc3.xlsx-RPE_biological_process-Unnamed_730
Genes (45): ADD1 ADH5 ALDOA ANK2 ARF5 ASH2L CAB39 CELF2 CTNNBL1 DDX17 DLD EEF2 G6PD GLG1 GPD2 HMGA1 IL33 JUP KRT6A LPCAT1 LRPPRC LSM4 MAN2A1 MSI1 MYO7A NCBP1 NME1 P4HA2 PARK7 PDGFRB PPP1R7 PRKAR2A RPTOR SEMA3B SF3B6 SLC2A1 SMARCA4 SMARCC2 SYNGR1 TIMP3 TWF2 TYR UFL1 USO1 YARS1

Column: mmc3.xlsx-RPE_biological_process-Unnamed_731
Genes (47): ABR AGAP3 AP1S2 APEH ATP1A3 BSG DDAH1 DPYSL2 FDXR FKBP4 FSCN1 GLUL HACD3 HYDIN IGF1R IGFBP5 IPO5 ITGA6 LIPG MARK2 MMP14 MRPS9 MRTO4 NAT10 NDUFA9 NDUFS3 NFIC NIT2 POR PSMD5 QKI QPRT RHOBTB3 SARNP SCAI SFPQ SHANK2 SLK SRCIN1 SRI THY1 TMEM175 TOP2B TUBB4B UBE2L3 VCL WDR77

Column: mmc3.xlsx-RPE_biological_process-Unnamed_732
Genes (46): ACO1 ACTN1 ADSS2 CAB39 CAPG CCAR1 CD9 CTSV FLNA FLNB FOLR1 FUCA2 GFPT1 GSPT1 HNRNPK HSP90AA1 IQGAP1 KRT2 LAMB2 LIMS1 LOXL1 MAD2L1 MAPK1 MAVS MFN2 MIF NFIC NUCB1 NUDT4 NUP54 NUP62 PALM PEBP1 PLAA PTPRA RHOF SF3A1 SOSTDC1 SRSF3 SULT1A1 THOC1 THY1 UCHL1 UGGT1 VAPB WDR77

Column: mmc3.xlsx-RPE_biological_process-Unnamed_733
Genes (46): ABCE1 ACTL6A CD151 CDH3 COL11A1 CSPG4 DAB2IP DDX39B DHX16 DPYSL2 EIF4A3 EPB41L3 FAF2 FARP1 FXR1 GAP43 GFUS GUK1 HK1 IGF2BP3 IRF2BPL LSM14A LTBP1 MAPK1 MFN2 NAP1L4 NUP133 PDK2 PDLIM3 PRKCD PSME1 RALA RPL18 RPL37A RTCB SCARB2 SFRP5 SLC27A2 SNRPD3 SRP9 SRSF4 STRAP TTC7B UCHL1 UGP2 VAC14

Column: mmc3.xlsx-RPE_biological_process-Unnamed_734
Genes (45): ACSL4 ACTA2 ALDOA ANXA3 APP ATIC BAG2 CBX8 CNP CNTN1 CXADR DDX41 DPYSL3 FASTKD4 FECH FIP1L1 GPC1 HCFC1 HMGA1 HNRNPAB HNRNPD ITGA3 LIN7A MAPK1 MARCKS MYH9 NDUFS1 NPM1 OGDHL PARK7 PARP1 PDGFRB PFN2 PRKCB PSAT1 PTK2B PTPRD RPL31 RPS8 SCPEP1 SGCE SRP14 SULF1 TIMP3 UBE2K

Column: mmc3.xlsx-RPE_biological_process-Unnamed_735
Genes (46): APP CEBPB CTNNB1 DDX17 DNM1L ELOB ERBIN EXOSC10 GDA GFM1 HACD3 IARS2 IGF1R IL33 ILF3 JUP LAMA2 MTHFD1 MVP NAPRT NID1 NUP205 NUP37 PDXP PHF5A PPP1R9B PRKDC PRPF4 PSMA6 PSMA7 PSMC5 RAD21 RBM4 RNMT RPL7 SAE1 SDCBP SLC12A7 SMARCA4 SMARCC2 SORBS3 SRSF1 TM9SF4 VAMP3 WTAP ZFYVE16

Column: mmc3.xlsx-RPE_biological_process-Unnamed_736
Genes (46): ACTA2 CA2 CAMK2A CCAR2 CPSF2 DAB2IP DHCR24 DNM1L EDC4 EHD1 ERO1A EXOSC6 FHL1 GFRA2 GNAQ GRPEL1 H1-0 HMGCL IGF1R IRF2BPL KRT18 MAOA MFGE8 MLYCD MYBBP1A NUDT5 PABPN1 PCYOX1 PDS5B PKP2 PPP1R9A PSMB6 RBM14 RPL6 RTCB SARNP SMU1 SUPT16H TARDBP TGFB2 THBS1 TWF1 VPS13C XRN2 YWHAE YWHAG

Column: mmc3.xlsx-RPE_biological_process-Unnamed_737
Genes (43): ABCB6 ACAT2 ACTN1 ADAM10 AKR1B1 ARID1B ASH2L ATP6V1D CCT8 CLTC CREB1 CST3 CTBP2 CUL3 DEK DPP7 GPI GSS HMGA1 HNRNPR IPO5 IQGAP1 MYH9 NMNAT1 NUMB PAK2 PPIB PRDM16 RAB2A RAB33B RBM47 RDH10 RHBDD1 SEC62 SLC12A2 SLC2A3 SULF1 TBL1XR1 TFAM TWF1 UBR5 XRCC6 YWHAZ

Column: mmc3.xlsx-RPE_biological_process-Unnamed_738
Genes (44): AKAP8L ALDH5A1 CAT CD9 CELSR2 CSTA CTSZ DDX39B DPM1 EIF5 EPN1 GPX1 GSTP1 GTF2I HDAC2 HNRNPA1 HNRNPD HSD17B4 HSPA2 MAP2K2 MRAS NCBP1 NPC1 NUCKS1 NUDT16L1 NUDT21 NUP214 PHF5A PREB PTMA RFC5 RPL6 RTN4 SCAF4 SDCBP SF1 SRP54 TARS1 TFG THOC1 TMEM38A UQCRC2 VDAC1 XRCC5

Column: mmc3.xlsx-RPE_biological_process-Unnamed_739
Genes (45): ALKBH5 ALYREF APEX1 ARHGDIA ARL3 CAT CFL1 CLCN2 CLU CNTNAP1 CYB5R1 DBN1 DHX30 GCN1 GPX1 ITGB4 KRT18 KRT80 LAMB2 MAPK3 MRTO4 MYO1C NFIX NME1-NME2 NPC1 PDPR PLXNB2 PMPCA PRKDC PTGES3 RFC5 RPS8 RPTOR SEC61A1 SF3B4 SGCD SNRPD2 SRSF5 STS SUPT16H TCOF1 THBS1 TPM4 USP14 VEZF1

Column: mmc3.xlsx-RPE_biological_process-Unnamed_740
Genes (45): AARS1 ABCA7 ABCD1 ACOT7 AHNAK2 ALDH5A1 AP2B1 BAX CAD CDC73 CDK5RAP3 CPT1A CTBP1 DCAF1 DVL3 EIF4A3 EPB41 FKBP3 G6PD GLG1 GSTM2 GTF3C4 HNRNPK IFITM3 IMPA1 LRPPRC MAP2K4 MCCC2 NHERF2 PABPN1 PAFAH1B1 PEBP1 PFAS PKP4 PLXNB2 PPP3CB PTPRM RAB38 RALB RBM15B RNASE1 RPL30 TUBB U2AF2 UBXN6

Column: mmc3.xlsx-RPE_biological_process-Unnamed_741
Genes (47): APRT BAIAP2 BRD4 CAV1 CBX8 CST3 CSTB CTSH DAG1 DCTN2 DHX16 DHX9 EPPK1 ERLIN1 FOLR1 GBE1 KHSRP LIPG LMNB1 LRRN1 MAP2K4 MMP14 NCSTN NDUFA7 PAK2 PFKL PLCD1 PPA2 PPT1 PSME2 PTGIS PYGL RAB10 RAB38 RABL3 RHBDD1 SEH1L SHANK2 SLC35F6 SPTAN1 STRA6 TCIRG1 TFRC TGFB1I1 TYR UNC13D VAC14

Column: mmc3.xlsx-RPE_biological_process-Unnamed_742
Genes (45): ADD1 AFDN ANXA2 ARFGAP1 BAX BRD4 CAPN2 CCN2 CCNA2 CDH3 CLU CNP CTSZ CUX1 DDB1 DDX3X EIF5 GSTP1 INPP5K LIG3 MAN2B1 NUP88 PAF1 PDGFRB PEBP1 PFKL PLXNB2 PLXNB3 PODN PRPS2 PSAT1 PSMD5 PSPC1 PTDSS1 PTGIS RAP2A RPL7 SIN3A SRI STIM1 STMN1 TIMM44 UBE2K USP9X YWHAB

Column: mmc3.xlsx-RPE_biological_process-Unnamed_743
Genes (43): ABCA2 ABCD1 ALKBH5 APEX1 BIN1 C2CD5 EGFR EIF4G2 ERO1A EXOSC10 EXOSC4 FRZB GOLGA2 GPC1 GPX4 GYG1 HACD3 HCFC1 JUP MBD3 MBOAT7 MOCS1 MSN NAXE NUP133 PCNA PDCD6IP PIK3C2A POLR2E POLR2G PSMA6 PSMB6 SCARB2 SEC22B SF3A2 SIRPA SPCS2 SSR1 TOLLIP TSPAN14 VCL XRCC5 ZFPL1

Column: mmc3.xlsx-RPE_biological_process-Unnamed_744
Genes (46): ACOT9 ANXA3 C4A CAMK2B CCT6A CELSR2 CLU CYB5R2 CYP1B1 EIF2B1 GATAD2A GPC1 H1-0 HSPA2 IPO5 KDM1A MBD3 MYEF2 NCSTN NDUFV3 NID1 NME1-NME2 NUTF2 OSTF1 OTUB1 PABPN1 PAICS PDS5A PMVK POGLUT1 PPA1 PRDM16 PSMC5 RAP2A RBM25 RPL26 SEH1L SLC2A1 TBCB THOC2 TIMP3 TLN1 TMED1 TRA2B UBE2K XRN2

Column: mmc3.xlsx-RPE_biological_process-Unnamed_745
Genes (42): ACTL6A ADAR ATP1A3 C3 CAPN2 CCAR2 CLTC COLEC12 CTSH DBNL DDX3X DDX42 EIF3B ELOB ENO2 GSK3A HECW1 HNRNPA0 IGFBP7 INPP5K INSR NDUFA9 NMNAT1 NONO PGK1 PLXND1 PRKCD PSMA6 PSME2 PTGFRN PTMA PTN S100A11 SDHA SLC23A2 SLC2A1 SNAP29 TAP1 THOC1 TLN1 TRA2B YWHAE

Column: mmc3.xlsx-RPE_biological_process-Unnamed_746
Genes (44): ABI2 C1orf35 CPNE1 CPSF7 CUL3 DCLK2 DVL3 ERLIN2 FDXR GSPT1 HNRNPA0 HNRNPA2B1 IPO5 IQSEC1 KDM1A LAMB1 LHPP LIMS1 MATR3 MDH1 MIF MLYCD NUP35 PDHA1 PICALM PPP2CB PPP2R5D PPP3CB PTK7 PYGB RBM14 RHOB RHOF RPL27 SERPINA1 SF1 SIRPA TFIP11 TUBB4B VAC14 VASP YARS1 YWHAZ ZFR

Column: mmc3.xlsx-RPE_biological_process-Unnamed_747
Genes (46): ABCB6 ADNP AGK BAIAP2 BCAT1 CSTA CSTF1 CTBP2 DNM1L DVL3 EDIL3 FLNB GOLGA2 GYS1 HDAC1 HNRNPA1 IFI30 IQGAP2 IWS1 KRT9 MTAP NUP62 PAF1 PARK7 PDGFRB PDLIM5 PFKM PLIN2 PLXNA1 PSMD3 RBM42 RHOB SLC27A2 SNRPD3 SNU13 SUN1 SYMPK TARS2 TCOF1 TFPI2 TGFB1I1 THOC1 THOP1 TOP1 UBE2L3 VAPB

Column: mmc3.xlsx-RPE_biological_process-Unnamed_748
Genes (46): ACOT7 ADD1 AKAP12 AP1G1 ATP6V1C2 CCT3 CTSZ DSTN EGFR FASTKD5 HACD3 HNRNPD HNRNPL HSD17B4 KRT8 MAPK1 MDK MTA2 MTOR MYH11 NAMPT NDUFS4 PALM POR PRDX1 PRMT5 RBBP5 RER1 RPL21 RPL37A RPL6 RPRD2 RRAS SIN3A SLC25A10 SLC2A1 SOSTDC1 SRC SRP14 SRRT TBCD TFIP11 UBE2N USP14 USP9X VDAC1

Column: mmc3.xlsx-RPE_biological_process-Unnamed_749
Genes (45): AARS1 ABHD14B AGA BAIAP2 BASP1 BCAS2 BIN1 CARS1 CLCN2 CTSH DHRS3 ELAVL1 ERO1A FAF2 FBN2 G6PD GPX4 IGF1R ILF2 ILF3 MAD2L1 MAOB MAP1B MAP2K2 NDUFA5 NONO PARK7 PDCD4 PEF1 PGM5 PRDX6 PRKCB PRKDC RAB18 RBM4 RPL18 SBDS SCARB2 SGTA SLC25A1 SORBS2 SRP54 UBA2 VPS54 WASL

Column: mmc3.xlsx-RPE_biological_process-Unnamed_750
Genes (46): ABCE1 AK5 ANXA3 AP2B1 APRT ARL2 CAMK2B CCT5 CDC37 CPT1A CREB1 CTR9 DAGLB DBNL DIPK2A DKC1 ERLIN2 GFM1 GMPR2 HYDIN KHDRBS1 LTBP2 MAPK3 MFGE8 MYEF2 MYH9 NFS1 NUP43 PALLD PDGFRB PDLIM7 PIN1 PLOD3 PPIH PPP1R9B PPP2CB PRPF40A PSIP1 PSMD3 RAB5A SAR1B SRSF5 TBL1XR1 TFAM TMEM106B USP9X

Column: mmc3.xlsx-RPE_biological_process-Unnamed_751
Genes (45): ABCA7 ALYREF CAD COL1A2 CRIP2 DLG3 DUT EHD1 ELOB FOLR1 GPX1 GSK3A GTF2I HACD3 ILK IQGAP1 LAMB2 LIG3 ME1 MTA2 MYO7A NDUFS4 NR2C2 NSFL1C NUDT5 PAF1 PDS5B PFN1 PKM PLS3 PLXND1 PRKAR2A PRPF8 PYGL QKI RABL3 RAMAC RRAS SLC2A13 SNRPD2 SSB SYNGR3 TCIRG1 THRAP3 YWHAZ

Column: mmc3.xlsx-RPE_biological_process-Unnamed_752
Genes (46): ADD1 ADD3 ADNP ATP5PB ATP6V1A ATP6V1D BRD4 CCDC47 CD46 CLTC CPT1A CYC1 DDX17 DDX41 EI24 EPHB2 GAP43 HNRNPA2B1 HNRNPL MAP2K4 NDUFA6 NIPBL NOS1AP PCNA PFKP PIN1 PLD1 RAD21 RBM17 RBM25 RPL13 RPL26 RPL31 SELENOW SLC12A2 SPON2 SRI SSB TCERG1 TCP1 TFAM TFPI2 TUBB3 UQCRC2 WDR1 YWHAH

Column: mmc3.xlsx-RPE_biological_process-Unnamed_753
Genes (45): ACOT9 ARID1A CD47 CDH3 CHD4 CNP CPNE1 DDX5 DNAJC3 ERLIN1 FERMT2 GLS GLUL GNAO1 GPD1L HLA-A HNRNPH3 HSD17B4 IDH1 IQGAP2 MACROH2A1 NAMPT NPC1 NPM1 NUP54 PABPN1 PAFAH1B1 PAK2 PDCD4 PIAS1 RBM15 RBM4 RBM47 RING1 RPL27 RPL30 RPL31 SF3A2 SRSF10 SYNGR3 TCIRG1 TMED2 TMEM65 WARS1 ZCCHC3

Column: mmc3.xlsx-RPE_biological_process-Unnamed_754
Genes (46): ABCB6 AGK ALYREF ANK2 ANK3 AP1M1 ATP1B2 ATP2B1 CLU COL14A1 DNASE1L1 EEF2 EIF4A3 ELOB EPB41L3 GJA1 HSPB1 HSPG2 ILK JUP LLGL1 PACSIN1 PARP1 PCYOX1L PDCD6IP PLAA PLCD1 POLR2E PSME2 RAB2A RAP2B RFC1 RPL30 SFRP5 SGTA SH3GLB1 SLC23A2 SRI SUPT5H TCP1 TFAM TRA2A UAP1L1 WASL WFS1 YWHAE

Column: mmc3.xlsx-RPE_biological_process-Unnamed_755
Genes (45): AEBP1 ATP6V1B2 CCAR1 CFL2 CGNL1 CREB1 CUL3 CYBRD1 CYP1B1 DAD1 DDX17 DYNLRB1 FHL1 FLNA GSK3A GTF3C1 HDAC2 HNRNPA0 HNRNPU IDH1 IMPDH2 MACROH2A1 MBD3 MCCC1 PADI2 PARP4 PDHA1 PFKL PRDX1 PRPF19 PTK2B PYGB RAD21 RBM42 RPL30 SARS2 SEMA3B SHMT1 SMARCC2 SNX12 TGFB2 TMX1 UBR5 YIF1B YWHAH

Column: mmc3.xlsx-RPE_biological_process-Unnamed_756
Genes (45): ACTN1 AP2B1 C4A CAMK2A CAPN1 CPT1A CRMP1 CSTA CTNNB1 CTSZ CYBRD1 CYRIB DVL3 EPPK1 ERLIN2 FKBP7 HCFC1 HNRNPH1 HPRT1 IGF1R KRT5 LAMB1 MAP2K2 MTAP NSDHL NUCKS1 PDIA5 PIAS1 PIK3C2A PLAA PLCD1 PLGRKT POGLUT2 PPP1R9B PRDX1 RANBP2 SFPQ SLC25A4 SLC37A4 SRP19 TARS1 TIMM44 TP53BP1 WDFY2 YBX3

Column: mmc3.xlsx-RPE_biological_process-Unnamed_757
Genes (46): ACTL6A ANXA1 ATP1B2 CDC73 CST3 EHD1 FASTKD5 FBLN5 FECH HDAC2 HNRNPM HPRT1 HSPA2 JAM3 KRT1 LMBRD1 LPCAT1 MAP2K2 MAPK3 MFGE8 NAGK PACSIN1 PGRMC1 PKM PLIN2 PLOD3 PPT1 PRPF6 PSMB6 PSMC5 PSMD3 PTBP1 PTDSS1 PTK2B RAD23B RBM17 SART3 SERPINA1 SRCIN1 SUPT4H1 TACC1 TAGLN TCIRG1 TJP1 USP9X WDR1

Column: mmc3.xlsx-RPE_biological_process-Unnamed_758
Genes (45): ABCA7 ABCD1 AEBP1 ATP6V0A1 BIN1 CARS1 CAVIN1 CCT2 CELSR2 CKB CPSF1 CRELD1 EIF4G2 EIF4H FBN1 FUBP1 GOLGA2 GSTP1 HLA-B HNRNPLL IQGAP1 KHSRP KRT6B LIN7C LMAN1 MAN2B1 MAPK3 MGP MPP2 MTHFD1L NCAM1 NUP93 PFN1 PPM1B PRKCD RNMT RPL21 RRBP1 SPTBN2 SYNE2 THY1 TIMP3 TPD52L1 TPR TUBB3

Column: mmc3.xlsx-RPE_biological_process-Unnamed_759
Genes (45): ABCA7 ANXA2 ARHGDIA ATXN10 CAMK2A CFL1 CKAP4 CNN2 CPSF6 DAAM2 DCTD DDX5 EFTUD2 EIF2B1 GPM6A HMGA1 HYOU1 ITM2C KRT2 KRT80 L2HGDH NCBP3 NIBAN1 NIPBL NPEPPS NUP107 NUP54 NUTF2 PAFAH1B2 PGAM1 PLXND1 POLR2E PPIB PPP1CA PSIP1 S100A11 SERPINH1 SNX4 SUPT4H1 TPM1 TSC22D4 TSPAN14 UCHL1 UQCRB WASHC4

Column: mmc3.xlsx-RPE_biological_process-Unnamed_760
Genes (41): APP ARID1A ATP6AP2 BRD4 C1orf35 CAPZA1 CCT5 CDK5RAP3 COG6 CPD CPNE1 CRYAB CST3 CTSH CUL1 CYB5R2 DBNL DHX9 DUSP3 DUT EIF4A3 GPD1L GPRC5B IGF1R KRT1 LAMA5 MAGI2 NAPRT NUDT21 PGM1 POLR2A PPP3CB RAB35 RPL4 SCARB2 SFPQ SMARCC2 SMARCE1 SPTBN2 STRAP WDR5

Column: mmc3.xlsx-RPE_biological_process-Unnamed_761
Genes (44): ALKBH5 ANK3 ANXA3 ATP1B1 BST2 CAND1 CCDC47 CDC50A CKAP5 CRK DCAF1 DCPS ELN ENO2 FOXK1 GFPT1 GJA1 GNAS GPRC5B GSTP1 IGF1R LONP2 MAVS MFGE8 MYO1D NUP160 PAF1 PFKP POLDIP3 PPP2R5D PRDM16 PRODH RBM14 RHOB SERPINH1 SHMT1 SRRT SYP TALDO1 TAP1 TGFB1I1 TRIM28 TSN WFS1

Column: mmc3.xlsx-RPE_biological_process-Unnamed_762
Genes (44): ABCC1 ANGPTL4 ATP6V1C2 CDH3 CELSR2 COL12A1 COLGALT1 CRK CRYAB CSPG4 CTSC DAG1 DDR2 DDX18 DDX3X DDX5 EXOSC8 HK1 HLA-B HNRNPA2B1 IMPDH2 LNPEP MDH1 MFGE8 NUBP1 NUP205 OPLAH PAFAH1B2 PCNA PDLIM4 PPT1 PTGES3 RAD23B RAP2B RBM10 RBM47 RPL37A SGTA SIN3A SLC2A13 SMARCA1 UQCRC2 VDAC1 XRCC6

Column: mmc3.xlsx-RPE_biological_process-Unnamed_763
Genes (44): ACTN4 ASPH ATP6V1H BCAT1 BRD4 CCN2 CDK5RAP3 CRMP1 DHCR24 DUSP3 ERO1A FBN1 FDFT1 FN1 GALNT1 GCN1 GNAQ H1-5 HMGA1 HNRNPU HNRNPUL1 IFITM3 ILF3 IQGAP1 KDM1A LIMS1 NDUFC2 NR2C2 NSFL1C NUP155 PRDX2 PRKAR2A PRPF19 PUF60 RFC1 RHOB SMARCA4 SNRPA1 SUPT6H TBCB USP39 VPS54 WTAP YWHAE

Column: mmc3.xlsx-RPE_biological_process-Unnamed_764
Genes (44): ARHGDIA CAMK2B CCT8 CDC5L CELF1 CLCN2 CUL3 DSP EDC4 F11R FNDC3A GPAA1 HBA1 HNRNPD HNRNPDL IK JAM2 KRT16 LGALS3 LNPK LPCAT1 LSM14A MANBA MYO1C NAPRT NDRG1 NPC1 PARP4 PLIN3 PLP1 PPP1CA PPP1R12C PRDX2 PRMT5 PTK7 RAB11FIP1 RAB5A SF3B6 SIRPA SLC25A10 UBE2M VPS26B XRCC5 YBX3

Column: mmc3.xlsx-RPE_biological_process-Unnamed_765
Genes (43): AGK BASP1 CAND1 CDC37 CNTN1 CPT1A CSTA DAG1 DCD DCPS DDAH1 DDB1 EIF4A3 ENTPD8 EPHB3 FN3KRP GPS1 HDGF HECW1 KDM1A LTBP3 MAP4 NCAM2 OC90 PARK7 PDIA5 PRKDC PTGES3 PTPRA RABL3 RANBP1 REEP6 RPL18 SART3 SCAF4 SLC25A4 SMCHD1 SPON2 TOP2B TP53BP1 TRIM28 WFS1 XRCC6

Column: mmc3.xlsx-RPE_biological_process-Unnamed_766
Genes (43): ALDH1A3 ALG9 ATP6V1A CARS1 CBX8 CDH3 CELF2 CISD2 COLEC12 CTSC CUL1 DIPK2A FECH FUS GFM1 GJA1 GMPR2 GPX1 GSK3A GTF3C2 HNRNPC HSP90AB1 HVCN1 IGFBP5 MSN NFIC NUP107 PDPR PDS5B POLR2G PSMD3 PTPRK RFC4 RPL6 SERPINF1 SRI SUDS3 SUN1 THY1 TMED10 YWHAZ ZCCHC3 ZYX

Column: mmc3.xlsx-RPE_biological_process-Unnamed_767
Genes (44): ACTL6A ADNP ARID1A CCNA2 CMPK1 EIF4H GAPDH GATAD2A GGCX GOLGA4 GTF2I HNRNPA3 HNRNPU INSR IQGAP2 KPNB1 LAMB1 LGALS3 NCOR2 NDUFV2 NID1 NR2C2 NUP153 NUP54 PAFAH1B3 PBXIP1 PFKL POR PPP2R1A PRPF19 PTP4A3 RAB5B RFC5 RIDA RNMT SAE1 SBF1 SEMA3B SRSF5 TMED10 TMED4 TRIOBP TSFM UCHL1

Column: mmc3.xlsx-RPE_biological_process-Unnamed_768
Genes (44): ADAR AKAP12 ARPP19 BCKDHA BGN CACNA2D1 COL4A2 CPSF1 CRMP1 CTBP1 CTSV CXADR DCLK2 GPI GTF3C5 HNRNPH3 HNRNPM INSR KIF2A MAP2K4 MATN2 MYH10 MYH11 NCBP3 NDUFS6 NME1-NME2 PAK2 PCYOX1L PDK2 POLDIP3 PSMB6 PTPRD RANBP2 RPA1 RPL26 SART3 SCARB2 SERPINB6 SYNGR1 USO1 USP5 WASL WDR77 YWHAE

Column: mmc3.xlsx-RPE_biological_process-Unnamed_769
Genes (41): AASS ANXA3 APP CCAR1 CERS1 CNTN1 CSTB CUL3 EGFR ERLIN1 FBN1 FKBP4 GATAD2B GSPT1 GTF3C4 HINT1 IFI30 IGF2R IL33 ITM2C LIMS1 LONP1 LTA4H MFN2 NOG PARVA PGM5 PLOD3 PRDM16 RPL27 SAE1 SERPINF1 SPCS3 SRSF9 TAPT1 TMED7 TOLLIP TRAPPC8 TWF2 VEZF1 VPS4A

Column: mmc3.xlsx-RPE_biological_process-Unnamed_770
Genes (42): ABR AKR1B1 ATIC ATP6V1B2 BAX BSCL2 CEND1 DCTN2 EIF3B EXOSC2 EXOSC6 FOLR1 GLUD1 HSP90AA1 LIN7A LNPEP LPCAT1 MDK NASP NUP107 NUP58 PIK3C2A POGLUT3 PRKAR2A PSMB6 RALA RBBP5 RIDA RPL30 RRP12 S100A9 SCRIB SEC22B SF3B4 SMARCE1 SRP9 SRSF7 STXBP2 SUPT5H TMEM106B TSN YKT6

Column: mmc3.xlsx-RPE_biological_process-Unnamed_771
Genes (43): ALDOC ANK2 CNTNAP1 CPPED1 CPZ DCLK1 ERLIN2 EXOSC4 EXOSC8 FOXK1 GDA GFUS GNAQ HIP1 ILK ITGA3 KRR1 KRT8 LIN7C LSM14A MARK2 MYO1D NUP155 POLR1C PPP1CA PRDM16 PRKCB RAC3 RPL26 S100A11 SARS2 SERPINA1 SFRP5 SLC35B2 SMPD4 STXBP2 TCIRG1 TIAL1 TOP1 UBE2V2 UCHL1 VPS4A ZFPL1

Column: mmc3.xlsx-RPE_biological_process-Unnamed_772
Genes (43): ACP1 CEBPB CNP CSNK1G2 CSTF3 DDX17 DYNLRB1 EIF2B1 EIF4A2 FASN FHL2 GAPDH GFRA2 HMGA1 HNRNPUL1 IRF2BPL KRAS KRT7 LIN7A MANBA MAPRE3 MTOR MYO7A NCSTN NME1 NUMB OLA1 PARP4 PDCD4 PLIN2 PPP2R1A PPP5C PRPF6 PRPS1 PSMD3 RHOB SCAF4 SERPINA1 SLC37A4 SRI SUPT5H TOP1 UFL1

Column: mmc3.xlsx-RPE_biological_process-Unnamed_773
Genes (43): APPL1 ATP6V0A1 ATP6V1C2 B4GALT7 CAPN2 CTSC CXADR DNM1L EIF4H FBN1 FHL2 GOLGA2 GPM6A GSTM3 H1-5 HNRNPF IGFBP5 ITGA6 KDM3B KRAS LIN7C MACF1 MTOR NAGK NUP62 NUP98 PAFAH1B1 PC PCBP1 PHGDH PPCS PSME1 RTN4 SFPQ SLC2A1 SORBS3 SOSTDC1 SRP54 TIMP3 UBR5 UBXN4 USP5 XRCC5

Column: mmc3.xlsx-RPE_biological_process-Unnamed_774
Genes (42): AMFR ANK3 APP CAD CAMSAP3 CEBPB CPSF6 CREB1 CSTF2 CUL1 DCN DKC1 ERGIC3 GPM6A GPS1 HDAC2 HNRNPH3 ITGA7 KRT8 MT-ND1 MTHFD1L NAPRT NAT10 NUP35 OPCML PHC2 PLAA PPP1R7 PRPF19 PSMF1 RAB5A RALB RBM4 RDH10 SF3B3 SMC3 SNRNP70 SRSF7 SRSF9 TGFB1I1 TRA2B UBE2N

Column: mmc3.xlsx-RPE_biological_process-Unnamed_775
Genes (42): ACSF2 ALCAM ALDH1L1 ALDOA AP1B1 BRD3 CAT CCAR1 CCT5 CDC42EP4 CTBP1 DNAJC3 DSC1 DSC2 EIF4A2 IDH1 ILF2 ITGA6 IWS1 LAMC1 LNPK MTREX POLR2E PPM1A PTK2B RAB10 RAB6B RBM15 RFC4 RFLNB RHBDD1 SF3A3 SMC3 SPR SPTBN2 SRP54 SRSF5 TMEM109 TMPO USP9X VAMP3 VAPB

Column: mmc3.xlsx-RPE_biological_process-Unnamed_776
Genes (40): ADD1 AK1 ANK3 ATP2B1 CA2 CAB39 CAMK2A CCNA2 CFL1 CTR9 CYP1B1 DBNL DCTN1 EPHB3 FKBP10 FLNA GPS1 GSTM2 HARS2 HK1 HNRNPA3 IGFBP7 ISCA2 LTA4H MSI1 PIP POLR2E QDPR QPRT RAB5A RFC2 SFRP5 SGCD SMARCC2 SMCHD1 SRPRA STRA6 SYNE2 TPRN YWHAG

Column: mmc3.xlsx-RPE_biological_process-Unnamed_777
Genes (43): ADPRS ALDH1A3 ANP32A AP2A1 ASPSCR1 CCNA2 CCT3 CLTA CREB1 CRYAB CST3 CSTB CTNNBL1 CUL1 CYP1B1 EFTUD2 FASTKD4 GBP1 GYS1 IGF1R KRT85 LNPEP LONP2 MT-ND4 NME1-NME2 NOG NUP107 P3H3 PCYOX1L PDK1 PKP2 PRKAR2A PRPF6 PTPRM RAB33B RPL6 SLC2A13 SRPRB SRSF5 SULT1A1 TJP1 TUBB WDR77

Column: mmc3.xlsx-RPE_biological_process-Unnamed_778
Genes (43): AASS ATAD1 AZGP1 BAG2 BSG CPT1A CTNND2 CTR9 DAB2IP DDX39B EIF4G2 EPHB3 FUBP3 GGCT GPI GSTP1 IQGAP1 IQGAP2 KRT14 LAMB2 LAMC1 MAD2L1 MFN2 MOCS1 NDUFC2 NIPBL NUDT16L1 NUP155 NUP205 NUP88 POLR2A PPM1A PRKCSH PTK7 QKI RAB35 RPL37A SH3GLB1 SMARCA4 SSPN STT3A TIMP3 XRCC6

Column: mmc3.xlsx-RPE_biological_process-Unnamed_779
Genes (42): ABCE1 ADSS2 AP1M1 AP2M1 CAV1 CCT8 CPSF6 DAAM2 EGFR FOLR1 FUBP1 GJA1 GPX1 HLA-B IGF2BP3 IRF2BPL KRT19 NDUFB4 NEXN NME1-NME2 NPC1 NSFL1C NUP214 PARK7 PAWR PGAM5 POLR2A PPA1 PRPF8 PTP4A3 RPL13 RPS8 RPTOR SEC61A1 SF3B6 SHANK2 SRRT SRSF9 SULF1 SUPT6H TCIRG1 VPS26B

Column: mmc3.xlsx-RPE_biological_process-Unnamed_780
Genes (42): APPL1 BAX CAMK2D CCT6A CDC50A CDK5RAP3 DDX17 EFEMP1 EIF4A3 ERLIN2 GLUL GUK1 HNRNPF HNRNPU MFRP MOGS MYH14 MYO1C NDUFA6 NDUFS4 NOG NOS1AP OPLAH PARK7 PARVA PFN2 PGK1 PRMT5 PSMA7 PTGIS RCC1L RFC5 SDCBP SEC22B SLC25A4 SLC35B2 SRI SYNGR1 TMEM38A TMOD1 TMPO U2AF2

Column: mmc3.xlsx-RPE_biological_process-Unnamed_781
Genes (41): ACSL4 ADSS1 ALKBH5 CBX8 CEND1 CNP DAB2IP DCAF1 DDX46 EEF2 ERLIN2 FDFT1 FKBP9 FLNB FRZB GLUD1 HSP90AA1 IGFBP5 ITGB4 KPNB1 LPCAT1 MAP4 NIPBL NUP155 PARP1 PIK3C2A PLP1 PRKCD RAP2A RPL26 SMARCA1 SMARCC2 SMU1 SORBS3 SRSF10 STIM1 TCERG1 THBS1 UBE2L3 UGDH YARS1

Column: mmc3.xlsx-RPE_biological_process-Unnamed_782
Genes (42): ADAM10 CAND1 CASP14 CYP2U1 DDX3X DEK ELMO2 FARSA FOXK1 GGCX GJA1 GLUD1 HSD17B12 HSD17B4 IARS2 IGF1R IGFBP7 MAPRE3 MAVS MBOAT7 MMP14 MTHFD1L NME1 NPM1 NUCKS1 PDK2 PLP1 PLPP3 PPP3CB PSMD5 PTGES3 RAB5B RAP1GDS1 RPL27 SAE1 SCAI SFRP5 SULF1 TARDBP TGFB1I1 THY1 TRA2B

Column: mmc3.xlsx-RPE_biological_process-Unnamed_783
Genes (41): AASDHPPT AKAP8L ALDOA ALYREF CDC5L DAGLB DDX41 GDI1 HNRNPU HSD17B12 IQGAP1 KDM1A KRT17 LIPG LMOD1 LSM4 LZTFL1 MAOA MAP2K4 MYH10 NDUFS7 NPEPPS NR2C2 NUCKS1 NXN PIP PSMB6 PTGES3 RAB18 RBM10 RDH10 RPL37A SHMT2 SRSF3 SUDS3 TGFB1I1 THBS1 THOC2 TIMP3 UCHL1 VCL

Column: mmc3.xlsx-RPE_biological_process-Unnamed_784
Genes (42): ACO1 ADAM10 ALG9 BSG C3 CAT CDC73 CDKN2AIP CSRP1 CYP1B1 EIF4A3 ERLIN1 GPD2 H1-10 HSP90AB1 JAM2 MAD2L1 MFN2 MTA2 MTOR NFIX NUP153 PDLIM3 PDXK PRDM16 PTPN11 QPRT RANBP2 RHOF RPLP2 RTN4 SEMA4B SHANK2 SIN3A SORCS2 SPON2 SRSF4 TMED1 TRA2A U2SURP UBE2K WDR77

Column: mmc3.xlsx-RPE_biological_process-Unnamed_785
Genes (42): ACO1 AGPAT2 ANXA5 ARL3 BCKDK CBX8 CDC73 CELSR2 CSTB CXADR DHX9 DLAT EMG1 FABP5 GDPD5 H1-5 HCFC1 IGF1R MACF1 MBD3 NCAM2 NDUFB7 NEXN NFS1 NR2C2 OTUB1 PARK7 PDCD4 PPP1R9B PPT1 PSMA6 PTN RNASE1 RPL30 SMC1A SNRPA SRP19 SULT1A1 TRAPPC8 TTR VASP ZCCHC3

Column: mmc3.xlsx-RPE_biological_process-Unnamed_786
Genes (42): ABCE1 ACAD8 APP ARFGEF2 AZGP1 CCN2 CPSF1 CTSV DDX39B DPYSL2 ERBIN GPM6A HNRNPA1 IQGAP1 KHSRP KRT9 KTN1 LPCAT1 MAGT1 MAN2A1 NUP133 NUP62 OGDHL PARVA PDLIM5 PPP2R1A PSMC5 RAB11FIP1 RAB38 RAD21 SAE1 SF3B4 SGCD SNAP29 SRCIN1 STBD1 STXBP2 SUCLG2 SUN1 TOP2B TPR UBE2V2

Column: mmc3.xlsx-RPE_biological_process-Unnamed_787
Genes (42): AP2M1 CA2 CAV1 CCT5 CERS1 DHRS3 DHX9 ERO1A EXOSC2 FARP1 HCFC1 HSP90AA1 INPP5K IPO5 IPO9 IRF2BPL MAN2A1 MIF NAXE NPC1 NTM NUDT5 NUP93 PALM PRPF4 PRPS2 PSMB6 PTGIS QDPR RFLNB RNF170 RPS8 RRAS S100A11 SPCS3 TCERG1 TFG TRIOBP UBR5 UCHL1 WDFY2 WDR33

Column: mmc3.xlsx-RPE_biological_process-Unnamed_788
Genes (41): ABHD14B AKR1B1 ALKBH5 ANK3 ARHGDIA ATP6V1C2 BAX CAMK2B CAT CBX3 CCAR2 DCTN1 DDX17 DSG2 EIF2B1 FARSB FBN1 HDAC2 HMGCL HPRT1 KIF2A KRT2 LAMA2 MAP1B MARCKS MTA1 OLA1 PLP1 PMVK POLR1C PRDM16 PRDX6 RAP2A RPL18 SBDS SF3A1 SRR TARDBP THOC1 VTA1 WDR1

Column: mmc3.xlsx-RPE_biological_process-Unnamed_789
Genes (41): ABCC1 ACSL4 ACTA2 ADAR ATOX1 CAT CBX3 CCT2 CELSR2 CLTA CSRP2 CXADR DHX15 EIF4A3 FERMT2 HECW1 HNRNPR HSPB8 ILF2 MRAS NDUFS2 NPM1 NUP37 PALS1 PCSK6 PIN1 PPP1R9B PTPMT1 RALB RBM14 RPL30 SET SLC2A1 SLC2A13 SMU1 SNRPD3 SRSF10 TAPT1 THOC2 VAC14 ZFPL1

Column: mmc3.xlsx-RPE_biological_process-Unnamed_790
Genes (40): AARS1 AGL AP2B1 APP C3 CBX8 CD47 CLTA CRYAB CSPG4 CTBP2 CYRIB DBN1 DEK EHD1 EPB41L3 F11R FABP5 LHPP MAPK1 MDK NCBP1 NDRG1 NME1 PAICS PDGFRB PPL PPM1B PPP1CA RAB5A SEC61A1 SF3B4 SYNGR3 TFAM TJP1 TRA2B TSC22D4 TWF1 YWHAB YWHAZ

Column: mmc3.xlsx-RPE_biological_process-Unnamed_791
Genes (41): AKAP8L ANXA7 ASH2L BAX BCAM CLTC CSPG4 DDX3X EIF4A2 GATAD2B HACD3 HLA-A HNRNPD HSD17B4 HSPB1 HSPB8 MARK2 MRTO4 NCSTN NUDT21 NUP88 NXN PDGFRB PDXP PLCD1 PLOD2 PPA2 PPP1R9A RAB38 RAB6B RABL3 RAD21 S100A11 SEMA3B SERPINH1 SNRPA SYMPK TARS2 TGFB2 VAPB ZFYVE16

Column: mmc3.xlsx-RPE_biological_process-Unnamed_792
Genes (39): ABCA2 ALDH1A1 ALYREF ATP6V1A CA2 CAPN1 CDK5RAP3 CYB5R1 GPRC5B HNRNPD HNRNPK KDM1A KDM3B LOXL1 MYH9 MYO7A NCSTN NFIX NUP35 NXN PPM1B PRKDC PSMB6 PTPN11 PTPRM RAB38 RALB RALY RANBP2 RPRD2 RPS8 S100A10 SARNP SRPRB SSR1 TBL1XR1 TMED2 TSPAN6 YWHAH

Column: mmc3.xlsx-RPE_biological_process-Unnamed_793
Genes (40): BCAS2 BUB3 CAPN2 CELSR2 CISD2 CRISPLD1 CRK CTNNB1 DAG1 DDX41 DHX16 FHL2 FKBP4 GPX1 ILK IWS1 JAM3 LONP2 LPCAT1 MACROH2A2 MLYCD NIPBL PDS5B PEPD PIAS1 PRKDC PTGES3 PTK7 PTN RABL3 RAP2A RNASE1 RPL26 RTN4 SMCHD1 SNU13 SPTBN2 ST13 TPR UBA2

Column: mmc3.xlsx-RPE_biological_process-Unnamed_794
Genes (40): AGAP3 AP2B1 CCNA2 CCT3 CDK11B CUL1 DDAH1 DHX9 DKC1 EPB41 FRZB GCN1 GDPD5 GPD1L KHDRBS1 KHSRP MBOAT7 NIBAN2 NID2 NUP205 OTUB1 PAFAH1B2 PAK2 PALM PARK7 PEX11B PLRG1 PLXNB2 PSAT1 PSMF1 RALA RBM4 RRAS S100A11 SLC12A2 SNAP23 SNRPC TFIP11 TMED2 TSC22D4

Column: mmc3.xlsx-RPE_biological_process-Unnamed_795
Genes (40): AARS2 ALDH5A1 ANGPTL4 APEH ATP1B2 CCT8 CRK CTSV DDT DKC1 EGFR ELAVL1 EPPK1 EXOSC10 GJA1 GLO1 ITGA3 ITGA6 MAP2K2 MAP2K4 ME1 MTDH NXF1 PIN1 PLAA POGLUT1 POR PPM1A PSMF1 RHOB RPL27 RPL30 SLC12A2 SLC35F6 SPINT1 SUPT16H THOC2 THY1 TSFM VTA1

Column: mmc3.xlsx-RPE_biological_process-Unnamed_796
Genes (38): ANGPTL4 ANXA5 APPL1 ATP1B1 ATP5PB ATP6V1C2 ATP6V1D BGN BLVRA C3 CCT6A CDC42EP4 CLU DAD1 FLNB HDAC1 HNRNPU HSPB1 IGFBP7 KRT77 LSM14A MAPK3 MTDH PAK2 PFKM PPP5C PRDX1 PRDX2 PRKCSH PRPS2 PTK2B STMN1 THOC2 TPRN UBE2V2 UCHL1 XRN2 ZC3H11A

Column: mmc3.xlsx-RPE_biological_process-Unnamed_797
Genes (39): ABCA7 ABCE1 ABI2 ALKBH5 ANXA2 APP ATAD1 B4GALT7 C3 CAV1 CHERP CREB1 DDB1 DNM1L DVL3 EIF2B1 EIF5 EPB41L3 F11R KPNB1 LMAN1 MAPK3 MBP NMNAT1 NONO NUP62 PDK2 PRDX2 PRPF40A RALB RANBP2 RBM15 SETD3 SLK SRC SYMPK TOLLIP UBR5 YWHAH

Column: mmc3.xlsx-RPE_biological_process-Unnamed_798
Genes (40): ABCC1 AP2A2 APEX1 ATP6V1B2 BAIAP2 BDH2 BRD4 CAMK2A CAMSAP3 CAV1 CLU CRKL DCN DDAH1 DDX41 DNASE1L1 DPYSL3 DSTN ELMO2 ERLIN2 FLNA KRT16 KRT5 KRT8 LAMB2 MAN2B2 MAP1B PCDH7 PIAS1 POLR2G RNH1 SARS2 SF1 SRR SRSF3 SSB SYMPK SYP TAGLN2 UBXN4

Column: mmc3.xlsx-RPE_biological_process-Unnamed_799
Genes (39): ACTR1A ANXA6 AP1M1 ARL2 CAMK2D CAND1 CDH3 CST3 CTSZ DBNL DDB1 DNAJC3 EDIL3 ERBIN ERLIN2 EXOSC4 FLNA FOXK1 KRT1 LONP2 MTA2 NPM1 PAICS PIP PRELP PTPRK PUF60 RAB5A RPL31 SNRPB2 SRSF4 TCOF1 THY1 TMED10 TYR USP9X VAMP3 VEZF1 ZC3H14

Column: mmc3.xlsx-RPE_biological_process-Unnamed_800
Genes (39): ABCA2 ACOT7 ACSL4 AKR1B1 APP BIN1 C2CD5 CELF1 COX7A2 DDX3X EPHB3 FABP5 FUBP1 GFRA2 GPC1 HNRNPR INSR KRT6B MFRP MTA2 NAXE NDUFS3 NDUFS4 NUP98 P3H3 PDCD4 PDXK POLR2G PPME1 PTK7 RABL3 RALY RBM4 RFC2 RPL26 RPS16 SBDS STAG2 THRAP3

Column: mmc3.xlsx-RPE_biological_process-Unnamed_801
Genes (40): ABCB8 ABCD1 ACADM ADAR ATP6V1A ATXN10 BST2 CA2 CAPG CCT5 CNN3 CSTB CTNNB1 DCAF1 DNAJC3 ENO2 EPHB2 HINT1 HNRNPA0 HNRNPA2B1 KDM1A LCMT1 LTBP3 MAOA MAOB MAP1B MYEF2 NID1 NUP153 NUP205 PDCD4 PKP2 PPP1R9B PTP4A3 PTPN11 SYNGR3 UAP1L1 UBA2 UBR5 ZMYND8

Column: mmc3.xlsx-RPE_biological_process-Unnamed_802
Genes (40): ABCD3 ACTN4 ADK AKR1B1 ANK3 ARID1B ASH2L AZGP1 CASP14 CCNA2 CCT5 CDH3 CLTC CREB1 CYRIB DAGLB DVL3 FASN FLNB FN1 GBA2 KRT14 LAMA5 MTA1 PDS5A PGAM1 PLXND1 POLR2E PPP2CB PTN RABGGTA RING1 S100A13 SBDS SEC61A2 SNU13 TUBA4A USO1 YWHAE ZC3H11A

Column: mmc3.xlsx-RPE_biological_process-Unnamed_803
Genes (38): ALDH3A2 AP1S2 AP2M1 APRT CCT8 CPNE1 CPSF2 CUL3 CYP1B1 DCLK2 FABP5 GDI1 GPAA1 GPC1 HDAC2 HNRNPA1 HSD17B4 HSPB1 IDUA IQGAP2 NCAM1 NCBP1 NDUFB4 PAF1 PGM1 PTPN11 S100A7 SEH1L SHMT2 SLC2A13 SRP9 TARS1 TFIP11 TMED5 TRIM28 UBE2N ZCCHC8 ZDHHC5

Column: mmc3.xlsx-RPE_biological_process-Unnamed_804
Genes (40): ALG12 ALG9 ALYREF ANXA2 BAX CCT2 CFL1 CHERP COL1A2 DDX3X DHCR7 ELAVL1 GGCT GNAS GYS1 LIG3 MRTO4 NID1 PALM PDLIM4 PIN1 PPM1B PPP1R9B PRKCB PSMD3 PTN RBM17 RBM39 RPL18 S100A9 SCRN2 SEMA4B SF3A2 SMARCA1 TMEM38A TWF2 USP9X VPS26B YWHAH ZDHHC5

Column: mmc3.xlsx-RPE_biological_process-Unnamed_805
Genes (39): ABR ADD1 ADD3 AMFR AP2B1 APPL1 BIN1 BLVRA CEBPB CRK CRYAB DDX41 EGFR EHD1 FKBP1A FUS HNRNPA1 HNRNPLL HSP90AA1 HSP90AB1 HSPB8 HTATSF1 ITGB4 LIN7A MAGI2 NIPBL PADI2 PCNA PMPCB PPT1 RAD21 S100A10 SGTA SMARCA1 SNRPA1 SPINT1 SUPT6H YWHAE ZFPL1

Column: mmc3.xlsx-RPE_biological_process-Unnamed_806
Genes (38): ACOT9 AGL CELF2 CRKL CTBP1 CUL3 EFTUD2 FIP1L1 GPD1L HNRNPK HVCN1 KDM1A LGALS3 MYEF2 NIPBL NONO NUP37 OC90 PALLD PCBP1 PIAS1 PLPP3 PMPCA PPM1G PRDX6 PRMT5 PRPF40A PSMD5 SCARB2 SERPINH1 SH3GLB1 SNAP23 SNX27 SOSTDC1 TBCB TMEM65 TOP2B TUBA1A
